Gene lists read by software from the paper's tables and supplementary files (Rummagene). Names were converted to human gene symbols, whatever the organism studied; row order is not kept.

Genes (13): HDAC1, HDAC10, HDAC2, HDAC5, HDAC7, HDAC8, HDAC9, MMP14, MMP2, MMP3, MMP7, MMP8, MMP9
Column: mbio.00966-24-s0001.pdf-10-Protein

Paper: PMC11237774
